Source: Rummagene, which extracts columns of genes from supplementary tables. Genes are given as human symbols even where the study used another organism, and not in the table's order.

Genes (18): FAU HTR1E RPS13 RPS15 RPS16 RPS17 RPS18 RPS19 RPS20 RPS21 RPS23 RPS24 RPS25 RPS26 RPS27 RPS28 RPS29 RPS5
Column: DataSheet1.docx-1-Item
Caption: Click here for additional data file

Paper: PMC5611493
